Paper: PMC12232736 (part 1 of 2)
Source: Rummagene, which extracts columns of genes from supplementary tables. Genes are given as human symbols even where the study used another organism, and not in the table's order.

Column: 40035_2025_496_MOESM1_ESM.pdf-0-Unnamed_0
Genes (27): C3, C7, CA11, CBR1, CFD, CFH, CHI3L1, CHI3L2, CHIT1, COL18A1, DMD, ECM2, EFEMP1, FCGR3A, GALNT10, MAN1B1, MAN2A1, MASP1, MST1, NPC2, PGK1, PKM, PRG4, SERPING1, SNED1, VASN, VGF

Column: 40035_2025_496_MOESM2_ESM.xlsx-S3A_proteinGroups-Gene
Genes (1903): A1BG, A2M, A2ML1, A4GALT, AARS1, ABAT, ABHD14A, ABHD14A-ACY1, ABHD14B, ABHD17A, ABI3BP, ABL1, ABLIM1, ACACB, ACAN, ACE, ACHE, ACP1, ACP2, ACP6, ACTA1, ACTB, ACTG1, ACTN1, ACTR3, ACY3, ACYP1, ACYP2, ADA, ADA2, ADAM10, ADAM11, ADAM15, ADAM22, ADAM23, ADAM28, ADAMDEC1, ADAMTS1, ADAMTS2, ADAMTS3, ADAMTS4, ADAMTS5, ADAMTS8, ADAMTSL2, ADAMTSL3, ADGRA3, ADGRB1, ADGRB2, ADGRB3, ADGRE5, ADGRF5, ADGRG1, ADGRG6, ADGRL1, ADGRL2, ADGRL3, ADIPOQ, AEBP1, AEN, AFM, AGA, AGRN, AGT, AHCY, AHNAK, AHSG, AIG1, AKAP12, AKR1A1, AKR1B1, AKR1C2, ALAD, ALB, ALCAM, ALDH1A1, ALDOA, ALDOC, AMBP, AMIGO1, AMY2B, ANG, ANGPTL1, ANGPTL2, ANGPTL7, ANKRD11, ANKRD27, ANO3, ANP32A, ANPEP, ANTXR1, ANXA1, ANXA11, ANXA2, ANXA5, AOC3, AP1B1, AP2A2, AP2B1, APCS, APLP1, APLP2, APOA2, APOA4, APOB, APOC1, APOC3, APOD, APOE, APOH, APOL1, APOM, APP, APTX, AQP1, AR, ARAP2, ARG1, ARHGAP27, ARHGAP32, ARHGDIB, ARHGEF28, ARL13A, ARSA, ARSB, ARSD, ARSG, ART3, ASAH1, ASH1L, ASMTL, ASPH, ASPSCR1, ASRGL1, ASTN1, ASTN2, ATAD2, ATF6B, ATG2A, ATP10A, ATP12A, ATP1A1, ATP1B1, ATP1B2, ATP6AP1, ATP6AP2, ATP6V0E1, ATRN, ATRNL1, AXL, AZGP1, AZIN1, B2M, B3GALNT1, B3GAT3, B3GNT2, B3GNT8, B3GNT9, B4GALNT1, B4GALT1, B4GALT2, B4GAT1, BACE1, BAMBI, BASP1, BBS9, BCAM, BCAN, BCAT1, BCHE, BDNF, BGN, BICC1, BIRC2, BIRC7, BLCAP, BLMH, BLVRB, BMP1, BMP6, BMPR2, BNC2, BOC, BPGM, BPNT2, BRPF1, BSG, BST1, BTC, BTD, BTN2A1, C11orf52, C16orf89, C1GALT1, C1GALT1C1, C1QA, C1QB, C1QC, C1QL1, C1QL3, C1QTNF3, C1QTNF4, C1QTNF5, C1R, C1RL, C1S, C1orf56, C2, C22orf42, C3, C4A, C4B, C4BPA, C4BPB, C5, C6, C7, C8A, C8B, C8G, C9, CA1, CA10, CA11, CA14, CA2, CA3, CA4, CAB39, CABP1, CACHD1, CACNA2D1, CACNA2D2, CACNA2D3, CACUL1, CADM1, CADM2, CADM3, CADM4, CADPS, CALB1, CALCOCO2, CALML3, CALML5, CALR, CALU, CAMK2A, CAMK2B, CAMK2D, CAMK2G, CAND1, CANT1, CANX, CAP1, CAPG, CAPN1, CAPZA1, CAPZB, CASP14, CAT, CBLL1, CBLN1, CBLN2, CBLN3, CBLN4, CBR1, CBR3, CBY2, CCDC180, CCDC196, CCDC24, CCL14, CCL16, CCL2, CCN2, CCN3, CCN5, CCN6, CCS, CD109, CD14, CD163, CD200, CD209, CD248, CD276, CD300A, CD33, CD44, CD46, CD48, CD55, CD58, CD74, CD81, CD82, CD84, CD9, CD93, CD99L2, CDC7, CDH1, CDH10, CDH11, CDH12, CDH13, CDH15, CDH18, CDH2, CDH20, CDH22, CDH23, CDH4, CDH5, CDH6, CDH7, CDH8, CDH9, CDHR1, CDKAL1, CDSN, CEL, CELSR2, CELSR3, CEMIP, CEP290, CETP, CFAP44, CFAP47, CFD, CFH, CFHR1, CFHR2, CFHR5, CFI, CFL1, CFP, CGREF1, CHAD, CHADL, CHGA, CHGB, CHI3L1, CHI3L2, CHID1, CHIT1, CHL1, CHM, CHRD, CHRDL1, CHST1, CHST10, CHST12, CHST15, CHST3, CKB, CKM, CLDND1, CLEC10A, CLEC11A, CLEC3B, CLIC1, CLIC4, CLIC6, CLIP1, CLMP, CLN5, CLSTN1, CLSTN2, CLSTN3, CLU, CLUL1, CNDP1, CNDP2, CNPY2, CNPY3, CNTFR, CNTN1, CNTN2, CNTN3, CNTN4, CNTN5, CNTN6, CNTNAP2, CNTNAP3, CNTNAP5, COCH, COL11A1, COL12A1, COL14A1, COL15A1, COL16A1, COL18A1, COL1A1, COL1A2, COL21A1, COL28A1, COL3A1, COL4A1, COL4A2, COL5A1, COL5A2, COL6A1, COL6A2, COL6A3, COLEC11, COLEC12, COMP, COPB2, CORIN, CORO1A, COTL1, COX6B2, CP, CPA1, CPA4, CPAMD8, CPB1, CPB2, CPD, CPE, CPM, CPN1, CPN2, CPPED1, CPQ, CPSF4, CPVL, CPXM1, CPXM2, CRABP1, CRB2, CREG1, CRELD1, CRELD2, CRHR1, CRIM1, CRISP3, CRK, CRP, CRTAC1, CRYM, CSF1, CSF1R, CSF2RA, CSMD1, CSMD2, CSPG4, CSPG5, CSRP1, CST1, CST3, CST6, CSTA, CSTB, CTBS, CTCF, CTHRC1, CTSA, CTSB, CTSC, CTSD, CTSF, CTSH, CTSL, CTSO, CTSS, CTSZ, CUL1, CUL3, CUTA, CXADR, CXCL10, CXCL16, CYCS, CYP2C8, CYRIB, DAG1, DBH, DBI, DCBLD1, DCBLD2, DCC, DCD, DCHS1, DCLK3, DCN, DCUN1D4, DDAH1, DDAH2, DDB1, DDHD1, DDOST, DDR1, DDR2, DDT, DEFB134, DEFB136, DGCR2, DGKQ, DIPK1B, DIPK1C, DIPK2B, DKK2, DKK3, DLD, DLG2, DLG3, DLK2, DLST, DMD, DMRTC2, DNA2, DNAH14, DNAJC3, DNAJC7, DNASE1, DNASE1L2, DNASE2, DNER, DNM1, DNMT1, DOCK6, DPH7, DPP10, DPP3, DPP4, DPP6, DPP7, DPT, DPYSL2, DSC1, DSC2, DSC3, DSCAM, DSG1, DSG2, DSP, DSTN, DTD1, DTX3L, DUS1L, DYNLL2, EBI3, ECM1, ECM2, EDIL3, EEF1A1, EEF1D, EEF2, EFCAB14, EFEMP1, EFEMP2, EFNA1, EFNA5, EFNB1, EFNB2, EFNB3, EGFLAM, EGFR, EIF4A1, ELFN1, ELFN2, EMC1, EMC10, EMILIN1, EMILIN2, ENDOD1, ENO1, ENO2, ENO3, ENOPH1, ENPP2, ENPP4, ENPP5, ENPP6, ENTPD6, EPCAM, EPDR1, EPG5, EPHA10, EPHA3, EPHA4, EPHA5, EPHA6, EPHA7, EPHB2, EPHB4, EPHB6, EPPIN, EPPK1, ERAP1, ERAP2, ERBB2, ERBB3, ERBB4, ERP44, ERVMER34-1, ESAM, ESD, ESM1, EWSR1, EXT1, EXT2, EXTL2, EXTL3, EYS, EZH2, EZR, F10, F11, F12, F13A1, F13B, F2, F3, F5, F7, F9, FABP3, FABP5, FABP7, FAH, FAM120B, FAM171A1, FAM20B, FAM20C, FAM234A, FAM234B, FAM241B, FAM3A, FAM3C, FANCA, FAP, FAS, FASN, FASTKD2, FAT1, FAT2, FAT3, FBLN1, FBLN2, FBLN5, FBLN7, FBN1, FBN2, FBN3, FBP1, FBXO10, FBXO40, FCER2, FCF1, FCGBP, FCGR2A, FCGR3A, FCGR3B, FCN3, FERMT3, FETUB, FGA, FGB, FGFR1, FGFR2, FGFR3, FGG, FHL5, FIS1, FKBP1A, FKBP4, FKRP, FLNA, FLNC, FLOT1, FLRT1, FLRT2, FLRT3, FLT3, FLT4, FMOD, FN1, FOLH1, FOLR1, FOLR2, FRAS1, FREM1, FREM2, FRRS1L, FRZB, FSCN1, FSD2, FSTL1, FSTL3, FSTL4, FSTL5, FTH1, FTL, FUCA1, FUCA2, FURIN, FZD9, GAA, GABARAPL2, GAK, GALC, GALNS, GALNT1, GALNT10, GALNT13, GALNT15, GALNT17, GALNT18, GALNT2, GALNT5, GALNT6, GALNT7, GALNT9, GANAB, GAP43, GAPDH, GAS1, GAS6, GASK1A, GASK1B, GBA1, GBF1, GBP1, GC, GCHFR, GCSH, GDA, GDF11, GDI1, GDI2, GFRA1, GFRA2, GFRA3, GGCT, GGH, GGT7, GINM1, GJE1, GLA, GLB1, GLDN, GLG1, GLIPR1, GLIPR2, GLOD4, GLRX, GM2A, GMFB, GMFG, GNPTAB, GNPTG, GNS, GOLIM4, GOLM1, GORASP1, GOT1, GOT2, GPC1, GPC4, GPC6, GPI, GPLD1, GPNMB, GPR158, GPR180, GPR37L1, GPX3, GRB2, GRIA1, GRIA2, GRIA3, GRIA4, GRID2, GRK3, GRN, GSDMA, GSG1, GSN, GSR, GSS, GSTM2, GSTO1, GSTP1, GUSB, GXYLT1, GYG1, GYS1, H1-4, H4C1, H6PD, HABP2, HAGH, HAPLN1, HAPLN4, HAVCR2, HBA1, HBB, HBD, HBE1, HBG1, HDHD2, HEBP2, HEG1, HEPH, HEXA, HEXB, HGFAC, HIBADH, HIVEP2, HK1, HK2, HLA-A, HLA-B, HLA-C, HLA-DQB1, HLA-DRA, HLA-DRB1, HLA-DRB3, HLA-DRB4, HLA-G, HMCN1, HMGA1, HP, HPRT1, HPX, HRG, HS6ST1, HS6ST2, HS6ST3, HSP90AA1, HSP90AB1, HSP90B1, HSPA12A, HSPA13, HSPA1B, HSPA4, HSPA5, HSPA6, HSPA8, HSPB1, HSPE1, HSPG2, HSPH1, HTRA1, HTRA4, HYOU1, ICAM1, ICAM2, ICAM5, ICOSLG, IDE, IDH1, IDS, IDUA, IFI30, IFIH1, IFNAR2, IFT122, IGDCC4, IGF1R, IGF2, IGF2R, IGFALS, IGFBP2, IGFBP3, IGFBP4, IGFBP5, IGFBP6, IGFBP7, IGFBPL1, IGLON5, IGSF1, IGSF11, IGSF21, IGSF8, IL10RB, IL17REL, IL1R1, IL1RAP, IL1RAPL1, IL4R, IL6ST, IMPA1, INSR, ISLR, ISLR2, ITFG1, ITGA1, ITGA5, ITGAM, ITGB1, ITGB2, ITGB6, ITGBL1, ITIH1, ITIH2, ITIH3, ITIH4, ITIH5, ITM2A, ITM2B, IVL, JAG1, JAK3, JAM2, JAM3, JAML, JCHAIN, JUP, KCNK15, KCNN4, KCP, KCTD12, KCTD7, KDM5A, KIAA0319, KIAA0319L, KIAA1328, KIAA1549L, KIAA1958, KIRREL1, KIT, KLHL17, KLK10, KLK11, KLK6, KLK7, KLKB1, KMT2C, KNG1, KPRP, KREMEN1, KRT10, KRT17, KRT19, KRT6B, KRTAP1-1, KRTAP1-3, KRTAP10-10, KRTAP10-6, KRTAP12-3, KRTAP12-4, KRTAP15-1, KRTAP3-2, KRTAP4-11, KRTAP4-5, KRTAP4-7, KRTAP4-8, KRTAP4-9, KRTAP5-1, KRTAP5-4, KRTAP5-9, KRTAP9-4, KRTAP9-8, KRTCAP3, KSR2, L1CAM, L1TD1, LAIR1, LAMA2, LAMA3, LAMA4, LAMA5, LAMB1, LAMB2, LAMC1, LAMC3, LAMP1, LAMP2, LAMP5, LARGE1, LASP1, LAYN, LBP, LCAT, LCE2A, LCE3A, LCE3B, LCN1, LCN2, LCP1, LDHA, LDHB, LDLR, LDLRAD2, LECT2, LFNG, LGALS1, LGALS3, LGALS3BP, LGALS7, LGI1, LGMN, LHPP, LHX1, LHX5, LILRA2, LILRA4, LILRB1, LILRB2, LILRB4, LINGO1, LINGO3, LMAN1, LMAN2, LMNA, LMO4, LMTK3, LNPEP, LOXL3, LPA, LPP, LRFN2, LRG1, LRIG1, LRIG2, LRP1, LRP11, LRP1B, LRP2, LRP4, LRP8, LRRC17, LRRC37B, LRRC4, LRRC4B, LRRFIP1, LRRN1, LRRTM1, LRRTM2, LRTM2, LSAMP, LSR, LTA4H, LTBP1, LTBP2, LTBP3, LTBP4, LTF, LUM, LY6H, LY75, LY96, LYNX1, LYPD1, LYPD6, LYVE1, LYZ, LYZL1, LYZL2, MAG, MAMDC2, MAN1A1, MAN1A2, MAN1B1, MAN1C1, MAN2A1, MAN2A2, MAN2B1, MAN2B2, MANBA, MANEA, MANEAL, MANSC1, MAP6D1, MARCHF2, MARCKS, MARCKSL1, MARCO, MASP1, MASP2, MAT2A, MATN2, MATN3, MAZ, MB, MBL2, MCAM, MDGA1, MDGA2, MDH1, MDH2, MECP2, MED16, MEGF10, MEGF11, MEGF6, MEGF8, MEGF9, MELTF, MEPE, MERTK, MESD, MET, METRN, METRNL, MEX3C, MFAP4, MFGE8, MFNG, MFRP, MGAT1, MGAT2, MGAT5, MGME1, MGP, MGRN1, MIA, MIA3, MIF, MINPP1, MLEC, MMP15, MMP17, MMP19, MMP2, MMP9, MMRN1, MMRN2, MOG, MOGS, MOXD1, MPI, MRC1, MRC2, MSN, MST1, MSTN, MT1E, MT1F, MT1H, MT1HL1, MT1M, MT1X, MT2A, MT3, MTERF4, MTUS1, MUC13, MUC3B, MXRA5, MXRA8, MYDGF, MYH9, MYL12A, MYL6, MYLK, MYOC, MYRF, MYT1L, NAGA, NAGK, NAGLU, NANS, NAXD, NAXE, NBEAL1, NBL1, NCAM1, NCAM2, NCAN, NCBP2L, NCCRP1, NCR3LG1, NCSTN, NDRG1, NDRG2, NDRG4, NDST1, NDUFB10, NEB, NEBL, NECAB3, NECTIN1, NECTIN2, NECTIN3, NEFM, NEGR1, NELL1, NELL2, NENF, NEO1, NETO1, NETO2, NEU1, NEU3, NFASC, NFX1, NFXL1, NGFR, NGLY1, NHERF1, NHLRC3, NICOL1, NID1, NID2, NIF3L1, NLGN1, NLGN2, NLGN3, NLGN4X, NLN, NLRC4, NLRP9, NME1, NME3, NOD1, NOG, NOMO1, NOTCH1, NOTCH2, NOTCH3, NOTCH4, NPC1, NPC2, NPDC1, NPEPPS, NPNT, NPPC, NPTN, NPTX1, NPTX2, NPTXR, NQO2, NR0B2, NRCAM, NRN1, NRP1, NRP2, NRXN1, NRXN2, NRXN3, NSD3, NSF, NSFL1C, NTM, NTNG1, NTNG2, NTRK2, NTRK3, NUCB1, NUDC, NUDT3, NUDT5, NUTF2, NXPH1, NXPH3, OAF, OBP2A, OGN, OLFM1, OLFM2, OLFML1, OLFML2B, OLFML3, OMD, OMG, OPCML, OSCAR, OSGIN2, OSMR, OTOG, OTUB1, OXR1, P4HB, PALM, PAM, PAMR1, PAPLN, PAPPA2, PAQR3, PARK7, PCBP1, PCDH1, PCDH10, PCDH12, PCDH17, PCDH19, PCDH7, PCDH8, PCDH9, PCDHA10, PCDHA8, PCDHAC2, PCDHB15, PCDHB16, PCDHGC3, PCDHGC4, PCDHGC5, PCK2, PCMT1, PCOLCE, PCSK1N, PCSK2, PCSK5, PCSK6, PCSK9, PCYOX1, PDCD10, PDCD2, PDCD6IP, PDE7A, PDGFC, PDGFRA, PDGFRB, PDIA3, PDIA4, PDIA6, PDXP, PDZRN3, PEA15, PEBP1, PEBP4, PECAM1, PENK, PEPD, PFAS, PFN2, PGAM1, PGBD3, PGD, PGK1, PGLYRP1, PGLYRP2, PGM1, PGRMC1, PHF6, PI16, PI4KA, PIAS1, PIBF1, PIGR, PIGT, PIK3IP1, PILRA, PIP4P1, PITHD1, PITPNA, PITPNB, PKD1, PKM, PKP1, PLA2G15, PLA2G1B, PLA2G2F, PLAUR, PLBD2, PLD3, PLD4, PLEKHB1, PLEKHF1, PLEKHF2, PLG, PLOD1, PLOD2, PLOD3, PLS3, PLTP, PLXDC1, PLXDC2, PLXNA1, PLXNA2, PLXNA4, PLXNB1, PLXNB2, PLXNB3, PLXNC1, PNOC, PODN, PODXL2, POF1B, POFUT4, POLG2, POLR2J3, POMC, POMGNT1, POMK, PON1, PON2, POTEE, PPIA, PPIB, PPIC, PPIP5K1, PPM1A, PPP3CA, PPP4R1, PPP5C, PPT1, PRAMEF9, PRB1, PRCP, PRDX1, PRDX2, PRDX6, PRELP, PREP, PRG4, PRH1, PRKAR1A, PRKAR1B, PRKCSH, PRKRA, PRNP, PROC, PROCR, PROS1, PROZ, PRR9, PRSS35, PRSS8, PRXL2B, PSAP, PSAT1, PSMA3, PSMA6, PSMA7, PSMB1, PSMB4, PSMB5, PSMC2, PSMC3, PTGDS, PTK7, PTPA, PTPRC, PTPRD, PTPRF, PTPRG, PTPRJ, PTPRK, PTPRM, PTPRN, PTPRN2, PTPRR, PTPRS, PTPRT, PTPRZ1, PVALB, PVR, PXDN, QDPR, QNG1, QPCT, QSOX1, QSOX2, R3HDML, RAB14, RAB4A, RAB4B, RAB6B, RAC3, RAD17, RAD23B, RARRES2, RASGRP2, RASSF9, RBAK-RBAKDN, RBM19, RBP1, RBP3, RBP4, RBSN, RC3H2, RCHY1, RCN1, RDX, RECK, REG1B, RELN, RELT, RFNG, RFPL3, RGMA, RGMB, RGN, RIDA, RMND5B, RNASE1, RNASE2, RNASE4, RNASE6, RNASET2, RNF114, RNF13, RNF14, RNF152, RNF34, RNF7, RNH1, ROBO1, ROBO2, ROBO4, ROR2, RPN2, RPS12, RPS26, RSKR, RTEL1, RTN4R, RTN4RL1, RTN4RL2, RUMY4, S100A14, S100A7, S100A8, S100A9, S1PR4, SAA4, SAMD11, SBSN, SCARF1, SCARF2, SCG2, SCG3, SCN1B, SCN2B, SCN3B, SCN4B, SCPEP1, SCRG1, SCUBE1, SCUBE2, SCYGR1, SCYGR2, SDC1, SDC2, SDC4, SDCBP, SDF4, SDHB, SDK1, SECTM1, SELE, SELENBP1, SELENOF, SELENOP, SELL, SEMA3A, SEMA3B, SEMA3C, SEMA3D, SEMA3E, SEMA3F, SEMA3G, SEMA4B, SEMA4C, SEMA4D, SEMA4G, SEMA6A, SEMA6B, SEMA6C, SEMA6D, SEMA7A, SERINC3, SERPINA10, SERPINA3, SERPINA4, SERPINA5, SERPINA6, SERPINA7, SERPINB1, SERPINB12, SERPINB3, SERPINB4, SERPINB6, SERPINB9, SERPINC1, SERPIND1, SERPINE1, SERPINE2, SERPINF1, SERPINF2, SERPING1, SERPINI1, SET, SETD6, SEZ6, SEZ6L, SEZ6L2, SF3A1, SFN, SFRP2, SFRP4, SFTPD, SGCE, SGSH, SH3BGRL, SH3BGRL3, SHBG, SHISA7, SIAE, SIAH1, SIGLEC1, SIGLEC14, SIGLEC7, SIGLEC9, SIK3, SIL1, SIRPA, SIRPB1, SKP1, SLC24A5, SLC34A2, SLC38A10, SLC38A9, SLC39A10, SLC39A12, SLC3A2, SLC44A1, SLC44A4, SLC5A5, SLC8A2, SLC9A2, SLIT1, SLIT2, SLIT3, SLITRK1, SLITRK2, SLITRK3, SLITRK4, SLITRK5, SLITRK6, SLPI, SMOC1, SMOC2, SMPD1, SMPDL3A, SMPDL3B, SNED1, SNN, SOD1, SOD2, SOD3, SOFU1, SORCS1, SORCS3, SORL1, SORT1, SP6, SPARC, SPARCL1, SPATA2, SPINK6, SPINT1, SPINT2, SPOCK1, SPOCK2, SPOCK3, SPON1, SPON2, SPP1, SPRED1, SPRING1, SPRR2A, SPRR2F, SPRTN, SPTAN1, SPTSSB, SRD5A1, SRGN, SRPX, SSC5D, ST13, ST3GAL6, ST6GAL1, ST6GAL2, ST6GALNAC1, ST8SIA3, ST8SIA4, ST8SIA5, STAB1, STC1, STC2, STIL, STMN1, STX12, STX1A, STX1B, STXBP2, SUGT1, SUMF1, SUMF2, SUMO4, SUOX, SUSD5, SUV39H1, SVEP1, SYCP1, SYNE1, SYT1, TAFA1, TAFA2, TAFA3, TAFA5, TAGLN, TAGLN2, TALDO1, TAS1R2, TAS2R38, TATDN1, TBC1D3F, TCN2, TDRD15, TEKT2, TENM1, TENM2, TENM4, TENT4A, TES, TF, TGFA, TGFB1, TGFBI, TGFBR2, TGFBR3, TGM1, TGM3, TGOLN2, THAP1, THAP3, THAP6, THBS1, THBS2, THBS3, THBS4, THEM5, THOP1, THY1, TIE1, TIMP1, TIMP2, TIMP3, TIMP4, TINAGL1, TKT, TLN1, TM9SF3, TMEM130, TMEM132A, TMEM132B, TMEM132C, TMEM132D, TMEM132E, TMEM14B, TMEM175, TMEM178B, TMEM185A, TMEM25, TMEM52, TMEM59L, TMEM79, TMIE, TMPRSS4, TMPRSS5, TNC, TNFRSF1A, TNFRSF1B, TNFRSF21, TNFRSF4, TNFRSF6B, TNFRSF8, TNFSF10, TNFSF12-TNFSF13, TNN, TNR, TNXB, TOLLIP, TOPBP1, TPBG, TPI1, TPM1, TPM3, TPM4, TPP1, TPPP3, TRAF3, TRAF7, TRAIP, TRAPPC12, TRDMT1, TRHDE, TRIL, TRIM27, TRIM36, TRIM46, TRIM61, TRIM65, TRIM9, TRIP4, TRPC3, TRPM3, TRPM4, TRPV6, TSEN2, TSG101, TSHZ3, TSPOAP1, TTR, TUBA1C, TUBB, TWF2, TWSG1, TXN, TXNDC15, TXNDC17, TXNDC5, TXNL1, TXNRD1, TYR, TYRO3, TYRP1, UBC, UBE2L3, UBE2N, UBE2V1, UBE2V2, UBQLN2, UCHL1, UFD1, UFM1, UGGT1, ULBP2, UNC5A, UNC5B, UNC5C, UNC5D, USP4, USP40, USP7, VAPA, VAPB, VASN, VAT1, VAV1, VCAM1, VCAN, VCL, VEGFA, VEGFC, VGF, VIM, VIT, VLDLR, VMO1, VNN1, VPS25, VPS26A, VPS53, VSIG4, VSTM2A, VSTM2B, VTN, VWA1, VWA3B, VWA7, VWC2, VWDE, VWF, WARS1, WBP2, WDR1, WDR76, WFDC1, WFDC2, WFDC3, WFIKKN2, WIF1, WNT10B, WNT2, WNT4, XXYLT1, XYLT1, XYLT2, YES1, YJU2, YWHAB, YWHAE, YWHAG, YWHAH, YWHAQ, YWHAZ, ZDHHC7, ZFP36, ZFYVE26, ZG16B, ZGRF1, ZMYND12, ZMYND19, ZNF222, ZNF385D, ZNF416, ZNF461, ZNF517, ZNF587, ZNF736, ZNF83, ZNF875, ZNFX1, ZP2, ZPBP2

Column: 40035_2025_496_MOESM2_ESM.xlsx-S3B_Nomalised_data-Gene; 40035_2025_496_MOESM2_ESM.xlsx-S3C_LFQ_Multiple_t-Test-Gene
Genes (694): A1BG, ABI3BP, ACE, ACHE, ACTA1, ACTG1, ACYP1, ACYP2, ADA2, ADAM11, ADAM22, ADAM23, ADAMTS8, ADGRB1, ADGRB2, ADGRL1, ADGRL3, ADIPOQ, AEBP1, AFM, AGRN, AGT, AHSG, AKR1B1, ALCAM, ALDOA, ALDOC, AMBP, AMY2B, ANG, ANGPTL2, ANGPTL7, ANPEP, ANXA2, AP2B1, APCS, APLP1, APLP2, APOA4, APOB, APOD, APOE, APOH, APOL1, APOM, APP, ARHGDIB, ARSA, ART3, ASAH1, ATP6AP1, ATP6AP2, ATRN, AXL, AZGP1, B2M, B3GALNT1, B3GNT2, B4GAT1, BASP1, BCAM, BCAN, BCHE, BGN, BLMH, BPNT2, BSG, BTD, C16orf89, C1QA, C1QB, C1QC, C1QTNF4, C1QTNF5, C1R, C1RL, C1S, C2, C3, C4A, C4B, C4BPA, C5, C6, C7, C8A, C8B, C8G, C9, CA1, CA10, CA11, CA2, CA4, CACHD1, CACNA2D1, CACNA2D2, CACNA2D3, CADM1, CADM2, CADM3, CADM4, CALB1, CALR, CAMK2A, CANT1, CANX, CAT, CBLN1, CBLN2, CBLN3, CBLN4, CBR1, CCL14, CD109, CD14, CD163, CD248, CD44, CD84, CDH1, CDH10, CDH11, CDH13, CDH15, CDH2, CDH4, CDH5, CDH6, CDH8, CEL, CEMIP, CFD, CFH, CFI, CHAD, CHGA, CHGB, CHI3L1, CHI3L2, CHIT1, CHL1, CHRD, CHRDL1, CHST10, CLEC11A, CLEC3B, CLN5, CLSTN1, CLSTN2, CLSTN3, CLU, CNDP1, CNTFR, CNTN1, CNTN2, CNTN3, CNTN4, CNTN6, CNTNAP2, CNTNAP5, COCH, COL12A1, COL14A1, COL15A1, COL18A1, COL1A1, COL1A2, COL3A1, COL4A2, COL6A1, COL6A2, COL6A3, COLEC12, COMP, CP, CPB1, CPB2, CPD, CPE, CPM, CPN1, CPN2, CPQ, CPVL, CRTAC1, CSF1R, CSPG4, CST3, CSTB, CTBS, CTSB, CTSC, CTSD, CTSF, CTSH, CTSL, CTSO, CTSS, CTSZ, CYCS, DAG1, DBH, DBI, DCC, DCN, DDAH1, DDB1, DDR1, DGCR2, DIPK2B, DKK3, DLD, DMD, DNER, DPP10, DPP3, DPP6, DPP7, DSC1, DSC2, DSC3, DSG1, DSG2, DSP, ECM1, ECM2, EFEMP1, EFNA1, EFNB1, EFNB2, EFNB3, EGFR, ENDOD1, ENO1, ENO2, ENPP2, ENPP5, ENPP6, EPDR1, EPHA4, EPHA7, EPHB2, ERAP1, ESD, EXTL2, F10, F12, F13A1, F13B, F2, F5, F9, FABP3, FAM20B, FAM20C, FAM3C, FAT2, FBLN1, FBLN2, FBLN5, FBN1, FCGBP, FCGR2A, FCGR3A, FETUB, FGA, FGFR1, FGFR2, FGFR3, FGG, FKBP1A, FLNA, FLNC, FMOD, FN1, FRRS1L, FSCN1, FSTL1, FSTL4, FSTL5, FTL, FUCA1, FUCA2, GAA, GABARAPL2, GALNS, GALNT1, GALNT10, GALNT13, GALNT18, GALNT2, GALNT7, GANAB, GAP43, GAPDH, GAS6, GC, GDA, GDI1, GDI2, GGCT, GGH, GGT7, GLDN, GM2A, GNPTG, GNS, GOLIM4, GOLM1, GOT1, GOT2, GPC1, GPI, GPLD1, GPX3, GRIA4, GSN, GSR, GSS, GSTM2, GSTO1, GSTP1, HABP2, HBB, HEG1, HEXA, HEXB, HGFAC, HK1, HLA-A, HMCN1, HPRT1, HPX, HRG, HS6ST3, HSP90B1, HSPA13, HSPA1B, HSPA5, HSPA8, HSPG2, HTRA1, HYOU1, ICAM1, ICAM2, ICAM5, ICOSLG, IDS, IGF2, IGF2R, IGFALS, IGFBP3, IGFBP6, IGFBP7, IGLON5, IGSF1, IGSF21, IGSF8, IL1RAP, IL6ST, IMPA1, ISLR, ISLR2, ITIH1, ITIH2, ITIH3, ITIH4, ITIH5, JAM2, JAM3, JUP, KIAA0319, KIAA1549L, KIT, KLK11, KLK6, KLKB1, KNG1, L1CAM, LAIR1, LAMA2, LAMA4, LAMA5, LAMB1, LAMB2, LAMC1, LAMP1, LAMP2, LBP, LCAT, LCP1, LDHA, LDHB, LFNG, LGALS3BP, LINGO1, LMAN1, LMAN2, LRG1, LRP1, LRP11, LRP1B, LRRC4, LRRC4B, LRRN1, LRRTM2, LSAMP, LTBP4, LTF, LUM, LYVE1, LYZ, MAG, MAN1A1, MAN1B1, MAN1C1, MAN2A1, MAN2A2, MAN2B1, MAN2B2, MANBA, MANEAL, MASP1, MCAM, MDGA1, MDGA2, MDH1, MDH2, MEGF8, MELTF, MERTK, METRNL, MFGE8, MGAT1, MINPP1, MLEC, MMP17, MMP2, MMRN2, MOG, MRC1, MRC2, MSN, MST1, MSTN, MXRA8, MYDGF, MYOC, NAGA, NAGLU, NAXE, NCAM1, NCAM2, NCAN, NCSTN, NDRG2, NDRG4, NECTIN1, NEGR1, NELL2, NEO1, NFASC, NID1, NID2, NLGN1, NLGN2, NLGN4X, NPC2, NPEPPS, NPTN, NPTX1, NPTX2, NPTXR, NRCAM, NRP1, NRP2, NRXN1, NRXN2, NRXN3, NSF, NTM, NTNG1, NTRK2, NTRK3, NUCB1, NUTF2, OAF, OGN, OLFM1, OLFM2, OLFML3, OMD, OMG, OPCML, OSCAR, P4HB, PAM, PAPLN, PARK7, PCDH1, PCDH10, PCDH17, PCDH7, PCDH8, PCDH9, PCDHAC2, PCDHGC3, PCDHGC5, PCOLCE, PCSK2, PCYOX1, PDGFRB, PDIA3, PDIA4, PEBP1, PEBP4, PEPD, PGAM1, PGK1, PGLYRP2, PGM1, PGRMC1, PI16, PITHD1, PKM, PLBD2, PLD3, PLD4, PLG, PLOD1, PLOD3, PLTP, PLXDC1, PLXDC2, PLXNB1, PLXNB2, POMGNT1, PON1, PPIA, PPIB, PPIC, PRCP, PRDX1, PRDX2, PRELP, PRG4, PRKCSH, PRNP, PROC, PROCR, PROS1, PROZ, PSAP, PSAT1, PTGDS, PTPRD, PTPRF, PTPRG, PTPRJ, PTPRK, PTPRS, PTPRT, PTPRZ1, QDPR, QSOX1, QSOX2, RARRES2, RBP4, RCN1, RELN, RGMA, RGMB, RNASE2, RNASE4, RNASET2, ROBO1, ROBO2, ROBO4, RTN4R, RTN4RL1, RTN4RL2, S100A9, SCG3, SDF4, SECTM1, SELENBP1, SELENOP, SELL, SEMA3B, SEMA3F, SEMA3G, SEMA4B, SEMA6A, SEMA6B, SEMA6D, SEMA7A, SERPINA10, SERPINA3, SERPINA4, SERPINA5, SERPINA6, SERPINA7, SERPINB1, SERPINB6, SERPINC1, SERPIND1, SERPINE2, SERPINF1, SERPINF2, SERPING1, SERPINI1, SEZ6, SEZ6L, SEZ6L2, SGCE, SHBG, SIAE, SIGLEC14, SIGLEC9, SIRPA, SLC39A10, SLC3A2, SLC8A2, SLITRK1, SLITRK4, SMPDL3A, SMPDL3B, SNED1, SOD1, SOD2, SOD3, SORCS1, SORCS3, SORL1, SORT1, SPARC, SPARCL1, SPOCK1, SPOCK3, SPON1, SPP1, ST6GALNAC1, ST8SIA3, SUSD5, SYCP1, TAGLN, TALDO1, TCN2, TF, TGFBI, TGFBR3, TGOLN2, THAP6, THBS1, THBS2, THBS4, THY1, TIMP1, TIMP2, TMEM132A, TMEM132B, TMEM132C, TMEM132D, TMEM132E, TNR, TNXB, TPBG, TPI1, TPP1, TRHDE, TTR, TWSG1, TXN, UBC, UNC5C, USP40, VASN, VCAM1, VCAN, VCL, VGF, VNN1, VSIG4, VSTM2A, VSTM2B, VTN, VWA7, VWF, WFIKKN2, XXYLT1, XYLT1, YWHAE, YWHAZ
